Paper: PMC12962299
Source: Rummagene, which extracts columns of genes from supplementary tables. Genes are given as human symbols even where the study used another organism, and not in the table's order.

Column: v1.xml-Table_2-Gene
Genes (13): ADAM9, AEBP1, C1QC, CHAD, COL14A1, FBLN2, HSPG2, MATN2, PODN, POSTN, SDC1, TGM1, THBS1
